Paper: PMC12496232
Source: Rummagene, which extracts columns of genes from supplementary tables. Genes are given as human symbols even where the study used another organism, and not in the table's order.

Column: BLOODA_ADV-2024-015246-mmc1.pdf-0-Unnamed_0
Genes (11): CD38 CD19 FLT3 THY1 MME CD8A CD4 CD34 PTPRC CD14 NCAM1
